Paper: PMC4390485
Gene lists read by software from the paper's tables and supplementary files (Rummagene). Names were converted to human gene symbols, whatever the organism studied; row order is not kept.

Column: v1.xml-Table_5-Gene_s
Genes (93): AARS2, ABCD1, ACOX1, AIMP1, ALDH3A2, ASPA, ATP7A, ATP7B, ATPAF2, BCAP31, BCS1L, CLCN2, COL4A1, COQ2, COQ8A, COQ9, COX10, COX15, CSF1R, CYP27A1, CYP2U1, CYP7B1, D2HGDH, DARS1, DARS2, DGUOK, EARS2, ETFDH, FA2H, FUCA1, GBE1, GFAP, GFM1, GJA1, GJC2, GLA, GLB1, HEXA, HSD17B4, HSPD1, HTRA1, HYCC1, L2HGDH, LMNB1, MPLKIP, MRPS16, NOTCH3, NPC1, NPC2, OCLN, OCRL, PEX1, PEX10, PEX12, PEX2, PEX26, PEX3, PEX6, PHGDH, PLP1, POLG, POLG2, PPT1, PRF1, PSAT1, RNASET2, RRM2B, SCO1, SCO2, SCP2, SLC16A2, SLC17A5, SLC25A1, SLC25A12, SLC25A4, SOX10, SPART, SPAST, SPG11, SPG21, SPG7, STX11, STXBP2, SUCLA2, SUMF1, SURF1, TACO1, TUBB4A, TUFM, TYMP, TYROBP, UNC13D, ZFYVE26
